Paper: PMC12084365 (part 2 of 2)
Source: Rummagene, which extracts columns of genes from supplementary tables. Genes are given as human symbols even where the study used another organism, and not in the table's order.

Column: 41467_2025_59411_MOESM8_ESM.xlsx-6b_CD16_Monocytes-Unnamed_4
Genes (97): APOBEC3A AQP9 ARL5B ATF3 B2M BCL3 BHLHE40 CCL3 CCL3L1 CCL4 CCL4L2 CD14 CD55 CD83 CLEC4E COXFA4L3 CSRNP1 CTSD CXCL8 DDIT4 DUSP1 DUSP2 FCGR1A FCN1 FFAR2 FOS FOSB FPR1 FTH1 FTL G0S2 GADD45B GRN H3-3B ICAM1 ID1 IER2 IER3 IFI44L IFITM3 IL1B IL1RN IRF7 ISG15 JUNB JUND KDM6B KLF10 KLF6 LDLR LGALS2 LY6E LYZ MARCKS MCL1 MNDA MS4A6A MXD1 NAMPT NCF1 NFKB2 NFKBIA NFKBID NLRP3 NR4A1 NR4A2 OSM OTUD1 PDE4B PFKFB3 PHACTR1 PHLDA2 PIM3 PLAUR PLK3 PPIF PPP1R15A PTPRE RASGEF1B RETN S100A12 S100A8 S100A9 SOCS3 SOD2 SRGN TAGAP TMEM176B TNF TNFAIP3 TNFAIP6 TNFSF13B TREM1 TYMP VCAN ZFP36 ZFP36L1

Column: 41467_2025_59411_MOESM8_ESM.xlsx-6c_cDC-Supplementary_Data_6c_Top_100_Differentially_Expressed_Genes_DEGs_in_each_cDC_subcluster_n_7
Genes (100): AHSA1 ARF5 ARPC3 B2M BASP1 BUD23 C1orf162 CACNA2D3 CALHM6 CAMK1 CD1C CD1E CD200R1 CD37 CD72 CD74 CEBPD CFP CLEC10A CST3 CTSH CXCR4 DDIT4 DNAJA1 EEF1A1 EEF1B2 ENHO FCER1A FCGR2B FTH1 GABARAP GATM GIPR GMFG GNAS GRIP1 GTF2A2 HERPUD1 HIP1 HLA-DMA HLA-DPA1 HLA-DPB1 HLA-DQA1 HLA-DQB1 HLA-DRA HLA-DRB1 HSPA8 IL1R2 JAML JPT1 JUNB LTB MIF MRPS24 MYL12A NACA NME2 NOSIP P2RY13 P2RY14 PKIB PON2 PPDPF RASSF1 RFTN1 RHOC RNASE6 RNASEK RNF125 RPL10 RPL10A RPL11 RPL14 RPL15 RPL17 RPL18 RPL26 RPL29 RPL30 RPL7A RPS17 RPS19 RPS26 RPS3A RPS5 RPS7 RPS9 SELENOH SLC41A2 SPIB TAMALIN TMEM14C TMSB4X TPT1 TRADD TRAPPC6A TXNIP UBC UBE2S VPS28

Column: 41467_2025_59411_MOESM8_ESM.xlsx-6c_cDC-Unnamed_2
Genes (100): ACTR2 ANKRD28 APLP2 ASAH1 ASGR1 ATP6V1A BLVRA BLVRB BST1 CAPZA2 CD14 CD163 CD302 CD36 CD44 CD63 CD68 CD99 CEBPB CFD CLEC10A CLEC7A CORO1C CSF1R CSTA CTSB CTSD CTSS CYBB DMXL2 DNAJC10 DOK2 DPYD DUSP6 F13A1 FCN1 FGL2 FLNA FTL FYB1 GIMAP4 GNS HIPK3 IL17RA ITM2B KCNE3 KCTD12 KLF2 LAMP1 LGALS3 LILRB2 LIPA LMNA LPAR6 LRP1 LYZ MAFB MARCKS MEGF9 MGST1 MNDA MPEG1 MS4A6A MTSS1 NFKBIA NLRP1 NPC2 PID1 PLXDC2 PRNP PSAP PTAFR RAB3D RHOA RNASE2 S100A12 S100A4 S100A6 S100A8 S100A9 SCARB2 SCPEP1 SERPINA1 SH3BGRL3 SH3BP2 SLC7A7 SLCO3A1 SORL1 STXBP2 TFEC TIAM1 TKT TLR2 TNFRSF1A TNFRSF1B TSPO TYROBP VCAN ZEB2 ZFP36L2

Column: 41467_2025_59411_MOESM8_ESM.xlsx-6c_cDC-Unnamed_4
Genes (99): ACTG1 ALCAM APAF1 ATP5MG BRK1 C12orf75 CCDC50 CCND3 CD2 CD48 CEP85L CITED4 CSTA DHRS7 EEF1E1 EIF3D EIF3E EIF3G FCER1A GTPBP8 H1-10 HINT1 HNRNPA1 HRH2 IFITM2 IGSF6 INSR ITM2C KRT10 LARS1 MRPL33 NFE2 OCIAD2 PLD4 PPP1R14A PRAM1 PTPN22 RACK1 RBM3 RGS18 RNF130 RPL11 RPL12 RPL13A RPL15 RPL19 RPL21 RPL22 RPL23 RPL23A RPL24 RPL26 RPL27 RPL27A RPL32 RPL34 RPL37A RPL4 RPL5 RPL6 RPL7 RPL8 RPLP0 RPLP1 RPLP2 RPS11 RPS12 RPS14 RPS15 RPS15A RPS18 RPS2 RPS20 RPS23 RPS24 RPS25 RPS27 RPS27A RPS29 RPS3 RPS3A RPS5 RPS6 RPS7 RPS8 RPSA RUNX2 S100A4 SCN9A SELL SERPINB8 SLC25A5 SLC25A6 SLC2A3 SPTBN1 TMEM18 TUBGCP2 UBA52 ZC3HAV1

Column: 41467_2025_59411_MOESM8_ESM.xlsx-6c_cDC-Unnamed_6
Genes (99): AHNAK AHR ATP2B4 ATP5F1E ATP5PO BCLAF1 CALM1 CALM2 CBL CD1C CD44 CD52 CLEC10A CNST COX7C DOCK2 EEF1A1 EEF1B2 EIF2AK4 EIF3L ESYT1 FAU FCER1G FLNA HLA-DQA2 KCTD12 LGALS2 MPP7 MT-ND3 MZT2B NDUFAF2 NHP2 OSBPL8 PACSIN2 PBRM1 PIP4K2A PRMT2 PRPF40A RBM14 RBPJ RCAN3 RPL13A RPL18 RPL18A RPL21 RPL22 RPL23 RPL23A RPL27 RPL27A RPL28 RPL31 RPL32 RPL34 RPL35 RPL37 RPL37A RPL38 RPL39 RPL41 RPL5 RPL7A RPL8 RPL9 RPLP1 RPLP2 RPS10 RPS11 RPS14 RPS15 RPS15A RPS16 RPS18 RPS19 RPS20 RPS21 RPS23 RPS24 RPS25 RPS27 RPS27A RPS28 RPS29 RPS6 RPS8 SCN9A SHTN1 SLC25A3 SNRPE STK17B STRN TAGLN2 TOMM7 TPPP3 TTC3 TUBA1B UBA52 UBL5 YBX1

Column: 41467_2025_59411_MOESM8_ESM.xlsx-6c_cDC-Unnamed_8
Genes (99): AGO2 AREG ARF1 ARRB2 ATF3 ATP1B3 ATP5PF BHLHE40 BTG1 CD68 CDKN1A CEBPB CEBPD CHMP1B COXFA4L3 CREM CSRNP1 CXCR4 DUSP2 EIF1 ETV3 EZR FAU FCN1 FOSL2 FTH1 FTL FXYD5 GABARAPL1 GADD45B GAPDH GPR183 GZF1 HBEGF HCST HERPUD1 HES1 HLA-C HLA-DQA2 ID1 ID2 ID3 IER3 IFI30 IL1B INSIG1 JUNB JUND KDM6B KLF4 LDLR LMNA METRNL MIDN MOAP1 MXD1 NFKBIA NFKBID NFKBIE NR4A1 NR4A2 NR4A3 NRARP NXT1 OSM PILRA PLAUR PPIF RABAC1 RASGEF1B RGCC RILPL2 RNF145 RPL36A RPL41 RPS21 S100A6 SAMSN1 SAT1 SELENOK SGK1 SKIL SLC25A19 SLC3A2 SMAD7 SNAI1 SOCS3 SRGN STX11 TAMALIN TMA7 TMBIM6 TREM1 TSPO TYMP TYROBP UPP1 VEGFA ZNF331

Column: 41467_2025_59411_MOESM8_ESM.xlsx-6c_cDC-Unnamed_10
Genes (100): ADAM28 ADGRG6 ADISSP APOL3 ARPC2 ASAP1 BASP1 BATF3 BCL6 BTLA C1orf21 C1orf54 CADM1 CALR CAMK2D CCDC6 CCDC88A CCND1 CD38 CD74 CLEC9A CLNK CPNE3 CSRP1 CYB5R3 DBNL DCTPP1 DENND1B DNASE1L3 DSE DST DSTN EGLN3 EHD4 EML4 ERAP2 FGL2 FLNB FLT3 FNBP1 FUT8 GNG7 GSTP1 GYPC HDAC9 HLA-DOB HLA-DPA1 HLA-DPB1 HLA-DQA1 HSDL2 IDO1 IRF8 KIT KLF6 LACC1 LCP1 LGMN LIMA1 MPRIP MZT2A NAAA NAP1L1 NDUFV2 P2RY14 PAWR PIK3CB PLEK PPA1 PPM1H PPM1M PPP1R14B PPT1 PSMB9 PTMA PTPRE RAB7B REPIN1 RGCC RGS10 SELPLG SEPHS2 SERPINF1 SHTN1 SIGLEC10 SLAMF7 SLC24A4 SNX3 SOX4 STX3 TAP1 TAPBP THBD TMEM14A TMSB4X TSPAN33 UCP2 VAC14 VEGFB WDFY4 XCR1

Column: 41467_2025_59411_MOESM8_ESM.xlsx-6c_cDC-Unnamed_12
Genes (101): ADAR ANP32A ARL6IP5 ARPC5 AXL B2M BST2 C11orf58 CALM1 CAPN2 CASP1 CHMP5 CLIC1 CMPK2 DAZAP2 DDX60 DRAP1 DTX3L EIF2AK2 ELOB EPSTI1 FGL2 GBP1 GNB4 HLA-A HLA-B HLA-C HLA-DRB5 HLA-E IFI16 IFI27 IFI44 IFI44L IFI6 IFIH1 IFIT1 IFIT3 IFITM1 IFITM2 IFITM3 IL6R IRF7 ISG15 ISG20 LAP3 LARP7 LGALS1 LGALS9 LST1 LY6E MNDA MOB1A MSN MX1 MX2 MYD88 NMI NOP10 NT5C3A OAS1 OAS2 OAS3 OASL PAK2 PARP14 PARP9 PHF11 PLAC8 PLSCR1 PPA1 PSMA4 PSMA7 PSMB8 PSMB9 PSME2 RBX1 RHOG RNF213 RPS4Y1 RSAD2 S100A11 SAMD9 SAMD9L SCAF11 SF3B2 SIGLEC1 SP110 SSB STAT1 TAP1 TENT5A TMSB10 TNFAIP2 TNFSF10 TNFSF13B TRIM22 TRIM38 TXNIP TYMP TYROBP XAF1

Column: 41467_2025_59411_MOESM8_ESM.xlsx-6d_pDC-Supplementary_Data_6d_Top_100_Differentially_Expressed_Genes_DEGs_in_each_pDC_subcluster_n_2
Genes (92): A1BG A4GALT ABHD15 ABHD2 AP1S3 APP ASPH ATP5ME C12orf75 CD4 CD74 CDK2AP2 COMMD6 CYBA DERL3 FCER1G FCGRT FOXRED2 GPD1L GSN GZMB HLA-DPA1 HLA-DPB1 HLA-DQA2 HLA-DRA ITM2C LRRC26 MGST3 MIF4GD MLEC MMUT MT-ATP6 MT-ATP8 MT-CO1 MT-CO2 MT-CO3 MT-CYB MT-ND1 MT-ND2 MT-ND3 MT-ND4 MT-ND4L MT-ND5 MTERF1 MYADM NIBAN3 NPC2 NRP1 OTULINL PHACTR1 PHB1 PITPNC1 PLAAT3 PLD4 PLEKHD1 PLXNA4 PMEPA1 POLR2B PPP1R14B PRXL2A PTCRA PTMS PTPRM RFLNB RFTN1 RIMS3 RPL35A RPS26 SCAI SCAMP4 SCT SDCBP SELENOS SERF2 SETBP1 SF1 SGSM2 SLC1A5 SLC38A1 SORL1 SULF2 SVIP TAGLN2 TGFB1 TGFBR3 TMEM63A TRAPPC6A TTC21A TTC27 UBE2E3 UFD1 ZDHHC14

Column: 41467_2025_59411_MOESM8_ESM.xlsx-6d_pDC-Unnamed_2
Genes (100): ADAR B2M BRCA2 BST2 CD38 CHMP5 CLEC2B CMPK2 COX5A DDX60 DNAJA1 DRAP1 EIF2AK2 EPSTI1 EXOSC9 FOS FYB1 GMPR GNG5 GPR65 HERC5 HESX1 HLA-A HLA-B HLA-C HLA-E HLA-F HSH2D IER2 IFI16 IFI27 IFI35 IFI44 IFI44L IFI6 IFIH1 IFIT3 IFITM2 IGSF6 ISG15 ISG20 ITGA4 JUNB LAP3 LGALS9 LGMN LY6E MCL1 MCOLN2 MNDA MRPS18B MX1 MX2 NAMPT NAPA NMI NPM1 NT5C3A NUCKS1 OAS1 OAS2 P2RY6 PARP12 PARP14 PARP9 PFKP PHF11 PI4K2B PIM3 PLAC8 PLEK PLSCR1 PNPT1 PSMB8 PSMB9 PSME2 PTMA RBCK1 RGS1 RGS2 RPS4Y1 RSAD2 S100A6 SAMD9 SAMD9L SHFL SLFN5 SMC6 SP100 SP110 SPATS2L STAT1 STAT2 TAP1 TNFSF10 TRIM22 TYMP UBE2L6 USP18 XAF1

Column: 41467_2025_59411_MOESM8_ESM.xlsx-6e_MGK_HSC-Supplementary_Data_6e_Top_100_Differentially_Expressed_Genes_DEGs_in_HSC_and_MGK_n_2
Genes (99): ACRBP AKAP19 ARHGAP18 ARPC1B B2M CALM3 CARD19 CAVIN2 CCL5 CCND3 CD226 CD9 CDKN2D CLDN5 CLEC1B CLU CMTM5 CTSA CTTN DAB2 DAPP1 ESAM F13A1 FERMT3 FLNA FTH1 FTL GAS2L1 GMPR GNAS GNG11 GP9 GPX4 GRAP2 GSTO1 H2AC6 H2BC11 H3-3A H3C10 HLA-E ITGA2B ITM2B KIF2A LAT LGALSL LIMS1 MAP3K7CL MAX MMD MPIG6B MPP1 MTURN MYL12A MYL6 MYL9 MYLK NAP1L1 NCOA4 NRGN NT5C3A OAZ1 ODC1 OST4 PDLIM1 PF4 PGRMC1 PLEKHO1 PPBP PRKAR2B PTCRA PTPN18 RAB11A RAB27B RAB32 RAP1B RGS10 RGS18 RUFY1 SAT1 SH3BGRL3 SMIM5 SMOX SPARC TAGLN2 TGFB1 TIMP1 TLN1 TMEM140 TMEM40 TMSB4X TPM4 TREML1 TSC22D1 TSPAN33 TUBA4A TUBB1 VCL WBP2 YWHAH

Column: 41467_2025_59411_MOESM8_ESM.xlsx-6e_MGK_HSC-Unnamed_2
Genes (100): ATP5MC2 BTF3 CDK6 COMMD6 EEF1A1 EEF1B2 EEF1D EEF2 EIF3E EIF3F EIF3K GSTP1 HINT1 HNRNPA1 HSP90AA1 HSP90AB1 HSPD1 MACROH2A1 NACA NOP53 NPM1 NUCLEOLIN PEBP1 PNISR PNN PRSS57 RACK1 RPL10 RPL10A RPL11 RPL12 RPL13 RPL13A RPL14 RPL18 RPL18A RPL19 RPL22 RPL23 RPL23A RPL24 RPL26 RPL27 RPL27A RPL28 RPL29 RPL3 RPL30 RPL31 RPL32 RPL34 RPL35 RPL36 RPL37 RPL37A RPL38 RPL39 RPL41 RPL5 RPL6 RPL7 RPL7A RPL8 RPL9 RPLP0 RPLP1 RPLP2 RPS10 RPS11 RPS12 RPS13 RPS14 RPS15 RPS15A RPS16 RPS18 RPS19 RPS2 RPS20 RPS21 RPS23 RPS24 RPS25 RPS27A RPS28 RPS29 RPS3 RPS3A RPS4X RPS5 RPS6 RPS7 RPS8 RPS9 RPSA SLC25A6 SNRPE SRSF5 STMN1 TKT

Column: 41467_2025_59411_MOESM8_ESM.xlsx-6f_CD4_T_cells-Supplementary_Data_6f_Top_100_Differentially_Expressed_Genes_DEGs_in_each_CD4_T_cell_subcluster_n_4
Genes (99): AIF1 C12orf57 CHI3L2 COX4I1 EEF1A1 EEF1B2 EEF1D EEF2 EIF3L FAU FHIT MT-ATP6 MT-CO1 MT-CO2 MT-CO3 MT-CYB MT-ND1 MT-ND2 MT-ND3 MT-ND4 MT-ND5 NACA PFDN5 RACK1 RFLNB RPL10 RPL10A RPL11 RPL13 RPL13A RPL15 RPL18 RPL18A RPL19 RPL21 RPL22 RPL23 RPL23A RPL24 RPL26 RPL27 RPL27A RPL29 RPL3 RPL30 RPL31 RPL32 RPL34 RPL35 RPL35A RPL37 RPL37A RPL38 RPL39 RPL4 RPL41 RPL5 RPL6 RPL7 RPL7A RPL8 RPL9 RPLP1 RPLP2 RPS10 RPS11 RPS12 RPS13 RPS14 RPS15A RPS16 RPS18 RPS19 RPS2 RPS20 RPS21 RPS23 RPS24 RPS25 RPS26 RPS27 RPS27A RPS28 RPS29 RPS3 RPS3A RPS4X RPS5 RPS6 RPS7 RPS8 RPS9 RPSA SMDT1 SOX4 TOMM7 TPT1 UBA52 UQCRB

Column: 41467_2025_59411_MOESM8_ESM.xlsx-6f_CD4_T_cells-Unnamed_2
Genes (101): ADAR APOL6 B2M BST2 CD164 CHMP5 CMPK2 DDX3Y DDX60 DDX60L DRAP1 DTX3L EIF1AY EIF2AK2 EPSTI1 GBP1 GIMAP4 GIMAP7 H3-3B HELZ2 HERC5 HERC6 HLA-A HLA-B HLA-C HLA-E HLA-F HNRNPA2B1 HSP90AB1 IFI16 IFI35 IFI44 IFI44L IFI6 IFIH1 IFIT1 IFIT2 IFIT3 IFIT5 IFITM1 IFITM2 IL6ST IRF7 ISG15 ISG20 LAP3 LRRN3 LY6E MT2A MX1 MX2 MYC MYL12A NMI NT5C3A NUCLEOLIN OAS1 OAS2 OAS3 PARP14 PARP9 PHF11 PIM1 PLAC8 PLSCR1 PPM1K PSMB8 PSMB9 PSME1 PSME2 PTMA RIGI RIPOR2 RNF213 RPL28 RPLP0 RPS4Y1 RSAD2 SAMD9 SAMD9L SELL SERBP1 SLFN5 SMCHD1 SP100 SP110 SRSF5 STAT1 STK17B TMEM123 TMSB10 TMSB4X TNFSF10 TPM3 TRAT1 TRIM22 TXNIP UBALD2 UBE2L6 USP18 XAF1

Column: 41467_2025_59411_MOESM8_ESM.xlsx-6f_CD4_T_cells-Unnamed_4
Genes (101): AREG BTG1 BTG2 CD69 CHMP1B CREM CXCR4 CYCS DDIT4 DNAJB1 DUSP1 DUSP2 EEF1A1 EIF1 FAU FOS FOSB FTH1 GADD45A GADD45B H3-3B IER2 IER5 IRF1 JUN JUNB JUND KDM6B KLF2 MYADM NFKBIA NR4A1 NR4A2 PLK3 PNRC1 PPP1R15A PTGER4 RGCC RGS1 RPL10A RPL11 RPL12 RPL13 RPL18 RPL18A RPL19 RPL21 RPL22 RPL23A RPL26 RPL27 RPL28 RPL29 RPL3 RPL30 RPL32 RPL35A RPL36 RPL37 RPL39 RPL41 RPL8 RPL9 RPLP1 RPS10 RPS12 RPS13 RPS14 RPS15 RPS15A RPS16 RPS18 RPS19 RPS2 RPS21 RPS23 RPS25 RPS27 RPS27A RPS3 RPS3A RPS4X RPS5 RPS6 RPS7 RPS9 SELENOK SERTAD1 SLC2A3 SOCS3 SRGN TNFAIP3 TPT1 TSC22D3 UBA52 UBC UBE2S YPEL5 ZFP36 ZFP36L2 ZNF331

Column: 41467_2025_59411_MOESM8_ESM.xlsx-6f_CD4_T_cells-Unnamed_6
Genes (96): AHNAK AKAP13 ANKRD12 ANXA2 ANXA5 ARID5B ATP2B1 ATP2B4 ATRX ATXN1 CAPN2 CASP8 CAST CD84 CD99 CFLAR CLDND1 CLIC1 CTLA4 DDX17 DDX3Y EIF3A EML4 EVI2B EZR FLNA GBP2 GBP5 GOLGA8B GOLGB1 GPRIN3 IKZF2 IL10RA IL2RA IQGAP2 ITGA4 ITGB1 KLF6 KLRB1 LIMS1 LRRFIP1 MACF1 MAF MBNL1 MT-ATP6 MT-CO1 MT-CO2 MT-CO3 MT-ND5 MYO1F NABP1 NIBAN1 NKTR NPDC1 NSD3 OGA OGT OPTN PARP14 PCNX1 PCSK7 PHACTR2 PIK3R1 PPP1R12A PPP2R5C PREX1 PRRC2C PTPRC PYHIN1 RAB11FIP1 RCSD1 RESF1 RNF19A RNF213 RORA RTKN2 S100A10 S100A11 S100A4 SAMHD1 SAT1 SESN3 SLFN5 SMCHD1 SMG1 SRGN SYNE2 TENT5C TIGIT TNFRSF1B TNFRSF4 TPM4 TPR USP15 UTRN ZNF292

Column: 41467_2025_59411_MOESM8_ESM.xlsx-6g_CD8_T_cells-Supplementary_Data_6g_Top_100_Differentially_Expressed_Genes_DEGs_in_each_CD8_T_cell_subcluster_n_5
Genes (100): ABLIM1 AIF1 ARMH1 CCR7 CD8B EEF1A1 EEF1B2 EEF2 EIF3E FOXP1 IL7R LDHB LEF1 LRRN3 NACA NELL2 OXNAD1 PABPC1 PASK RACK1 RCAN3 RGS10 RPL10 RPL10A RPL11 RPL12 RPL13 RPL13A RPL14 RPL15 RPL18 RPL18A RPL19 RPL21 RPL22 RPL23 RPL23A RPL24 RPL26 RPL27 RPL27A RPL28 RPL29 RPL3 RPL30 RPL31 RPL32 RPL34 RPL35 RPL35A RPL36 RPL36A RPL37 RPL37A RPL38 RPL39 RPL4 RPL5 RPL6 RPL7 RPL7A RPL8 RPL9 RPLP0 RPLP1 RPLP2 RPS10 RPS11 RPS12 RPS13 RPS14 RPS15 RPS15A RPS16 RPS18 RPS19 RPS2 RPS20 RPS21 RPS23 RPS24 RPS25 RPS27 RPS27A RPS28 RPS29 RPS3 RPS3A RPS4X RPS5 RPS6 RPS7 RPS8 RPS9 RPSA SARAF TCF7 TPT1 TRABD2A UBA52

Column: 41467_2025_59411_MOESM8_ESM.xlsx-6g_CD8_T_cells-Unnamed_2
Genes (100): ADAR B2M BST2 BTG1 CCDC85B CCR7 CD48 CD69 CHMP5 CMPK2 CYTIP DDX60 DDX60L DNAJA1 DRAP1 DTX3L EIF2AK2 EIF4A2 EPSTI1 FAU FOS GBP1 GBP4 GIMAP4 H3-3B HERC5 HERC6 HLA-A HLA-B HLA-E HSP90AB1 HSPA8 IFI16 IFI35 IFI44 IFI44L IFI6 IFIH1 IFIT1 IFIT3 IFITM1 IRF7 ISG15 ISG20 ITM2B JUN JUNB LAP3 LEF1 LTB LY6E MT2A MX1 MX2 MYL12A NMI NOSIP NPM1 OAS1 OAS2 OAS3 PABPC1 PARP14 PARP9 PHF11 PLAC8 PLSCR1 PPM1K PSMB8 PSMB9 PSME2 PTMA RNF213 RPL12 RPL28 RPL36 RPS15 RSAD2 S100B SAMD9 SAMD9L SELL SERBP1 SHFL SLFN5 SMCHD1 SOCS3 SP100 SP110 SRSF5 STAT1 STAT2 STK17B TMEM123 TMSB10 TRIM22 UBALD2 UBE2L6 USP18 XAF1

Column: 41467_2025_59411_MOESM8_ESM.xlsx-6g_CD8_T_cells-Unnamed_4
Genes (95): ABHD17A ACTN4 ADGRE5 ADGRG1 AHNAK ANXA1 ANXA2 APOBEC3G ARL4C ASCL2 B2M BHLHE40 C12orf75 C1orf21 CCL4 CCL5 CD81 CD99 CHST12 CLEC2B CLIC1 CLIC3 CST7 CTSC CTSW CX3CR1 CYBA DOK2 DUSP2 EFHD2 EMP3 FCGR3A FGFBP2 FLNA GADD45B GAPDH GNLY GZMA GZMB GZMH GZMM H3-3B HCST HLA-A HLA-B HLA-C HLA-DPA1 HLA-DPB1 HLA-DRB1 HOPX IER2 IL32 IRF1 ITGAL ITGB1 ITGB2 KLF6 KLRB1 KLRD1 KLRG1 LAG3 LY6E LYAR MYO1F NKG7 PLAAT4 PLEK PPP2R5C PRF1 PSMB9 PTPRC PYHIN1 RORA RUNX3 S100A10 S100A11 S100A4 S100A6 S1PR5 SH3BGRL3 SLAMF7 SPON2 SRGN SRSF7 STOM SYNE1 SYNE2 TBX21 TENT5C TGFB1 TGFBR3 TNFRSF1B TYMP ZEB2 ZFP36

Column: 41467_2025_59411_MOESM8_ESM.xlsx-6g_CD8_T_cells-Unnamed_6
Genes (93): AHNAK ANXA1 APOBEC3G ARAP2 ARID5B ARL4C B2M CAST CCDC167 CCL5 CD52 CD63 CD69 CD74 CD81 CD84 CD99 CFLAR CLDND1 CLIC1 CMC1 CST7 CTSW CXXC5 CYBA DOK2 DUSP1 DUSP2 EIF1 ELF1 EMP3 ERN1 EZR FCRL3 FLNA FOS FOSB GADD45B GAPDH GCHFR GPR183 GZMA GZMK H3-3B HCST HLA-B HLA-C HOPX IER2 IKZF2 IL10RA IL2RB IL32 ITGB2 JUNB JUND KLF6 KLRB1 KLRD1 KLRG1 LTB LYAR MATK MBP MME MT-ATP6 MT-CO1 MT-CYB MT-ND5 MYO1F NCR3 NKG7 NR4A2 PHACTR2 PIK3R1 PPP2R5C PTPRC RAB37 REL RTKN2 S100A10 S100A4 SH2D1A SH3BGRL3 SRGN SRSF7 STOM TGFB1 TMSB4X UBC ZFP36 ZFP36L2 ZNF683

Column: 41467_2025_59411_MOESM8_ESM.xlsx-6g_CD8_T_cells-Unnamed_8
Genes (101): ACTB ANP32E ANXA2 ARPC2 ARPC5L ATAD2 BIRC5 C12orf75 CALM3 CARHSP1 CD99 CDT1 CENPF CENPM CFL1 CKS1B CLIC1 CLSPN COX8A DBI DEK DHFR DNAJC9 DNMT1 DUT EFHD2 EZH2 FEN1 GAPDH GNG5 GNLY GSTP1 GZMA GZMB H2AZ1 H2AZ2 HELLS HMGB1 HMGB2 HMGN2 HNRNPA2B1 HNRNPA3 HNRNPD HSP90AA1 IDH2 IFI16 JPT1 KLRD1 LCP1 LGALS1 LMNB1 MACROH2A1 MCM3 MCM4 MCM5 MCM7 MKI67 NASP NKG7 NUCKS1 NUDT1 NUSAP1 PCLAF PCNA PFN1 PHF19 PPIA PRF1 PSMA4 PSMB8 PSMB9 PSME2 PTMA PTTG1 RAN RANBP1 RPA3 RRM2 S100A10 S100A11 S100A4 SLBP SMC2 SMC3 SMC4 SNRPB SNRPD1 STMN1 TK1 TMPO TOP2A TPI1 TPM4 TPX2 TUBA1B TUBB TXN TYMS TYROBP USP1 ZWINT

Column: 41467_2025_59411_MOESM8_ESM.xlsx-6h_NK_cells-Unnamed_0
Genes (97): ABHD17A ABI3 ACTB ACTG1 ADGRG1 AGTRAP AK5 AKR1C3 ALOX5AP APMAP ARL4C ARPC2 ASCL2 B2M C12orf75 CCL4 CCL4L2 CCL5 CD247 CD3G CD99 CEBPB CFL1 CLIC3 CMKLR1 CST7 CX3CR1 CYBA DAB2 EFHD2 EIF1 EMP3 FCGR3A FCRL6 FEZ1 FGFBP2 FLNA FTH1 FTL GNG2 GZMA GZMB GZMH GZMM H3-3A HDDC2 HLA-C IFI27L2 IFNG IGFBP7 ITGB2 JUNB KLRB1 LAIR2 LGALS1 MARCKSL1 METRNL MT-ATP6 MT-CO1 MT-CO2 MT-CYB MTSS1 MYL12A MYL6 MYOM2 NKG7 PCSK5 PFN1 PLAAT4 PLEKHF1 PPDPF PPP2R5C PRF1 PRSS23 PRSS57 PTGDS RAC2 RASSF4 S100A4 S100A6 S100B S1PR5 SERF2 SH3BGRL3 SLC1A7 SPON2 SYNE2 SYNGR1 SYTL1 TGFB1 TLE5 TMA7 TMSB10 TMSB4X TTC38 UBB ZEB2

Column: 41467_2025_59411_MOESM8_ESM.xlsx-6h_NK_cells-Unnamed_2
Genes (95): AAK1 AKNA ARHGAP9 ATM ATP8B4 BTG2 CBLB CCNL1 CD160 CEBPD CEMIP2 CEP78 CLIC3 CMC1 CXCR4 DDX3X DUSP1 EOMES ETS1 FCRL3 FNBP1 FOS FOSB FYN GCHFR GLCCI1 GLIPR1 GZMA GZMM HELZ HOPX ID1 IER2 IFNGR1 IFRD1 IKZF3 IL18RAP IL2RB ITGA4 ITGA6 JAK1 JUN KLRB1 KLRC1 KLRG1 LBH LDB2 LIMS1 LYST MACF1 MAFF MAP3K8 MATK MCTP2 MCUB MT-ATP6 MT-CO1 MT-CO2 MT-CO3 MT-CYB MT-ND2 MT-ND3 MT-ND4 MT-ND5 MYBL1 NR4A2 PABPC1 PDCD4 PIK3R1 PPP2R5C PRKCH PTPN22 PTPRC PYHIN1 RORA RPS15A SH2D1A SKIL SLC38A1 SLFN13 SPOCK2 SRSF5 STAT4 STK17A SYNE1 TGFBR3 TIGIT TLE4 TOX XCL2 YPEL5 ZBTB16 ZEB2 ZFP36 ZNF331

Column: 41467_2025_59411_MOESM8_ESM.xlsx-6h_NK_cells-Unnamed_4
Genes (101): ABI3 ADAR ALOX5AP ANXA2 APOBEC3G APOL6 B2M BST2 CAPN2 CCL4 CD247 CD38 CMPK2 CST7 CX3CR1 CYBA DDX60 DDX60L DRAP1 DTX3L EFHD2 EIF2AK2 EMP3 EPSTI1 FCGR3A GBP1 GIMAP4 GIMAP7 GNG2 GNPTAB GZMA GZMB GZMH GZMM H1-4 HERC5 HERC6 HES4 HLA-A HLA-B HLA-C HLA-E HLA-F IFI16 IFI35 IFI44 IFI44L IFI6 IFIT1 IFIT2 IFIT3 IFITM2 IFITM3 IRF7 ISG15 ISG20 LGALS1 LGALS9 LY6E MT2A MX1 MX2 N4BP1 NKG7 OAS1 OAS2 OAS3 OASL PARP14 PARP9 PHF11 PLEK PLEKHF1 PLSCR1 PRF1 PSMB8 PSMB9 PSME2 RNF213 RSAD2 S100A11 S100A6 SAMD9 SAMD9L SHISA5 SLFN5 SP100 SP110 SPON2 STAT1 SYNE2 TAP1 TRIM22 TTC38 TXNIP TYMP UBC UBE2L6 USP18 XAF1 ZBP1

Column: 41467_2025_59411_MOESM8_ESM.xlsx-6h_NK_cells-Unnamed_6
Genes (100): AHNAK AREG CAPG CD2 CD3E CD44 CD52 CD74 CMC1 COTL1 CRTAM DUSP2 EEF1A1 EEF1B2 FOS FXYD5 GATA3 GPR183 GZMK IFITM3 IGFBP4 IL18R1 IL7R ITGAX KIR2DL4 KLRC1 LTB MCUB MT-ND1 NCAM1 NOP53 PPP1R9A RPL10A RPL11 RPL13 RPL13A RPL14 RPL15 RPL18 RPL18A RPL19 RPL22 RPL23 RPL23A RPL26 RPL28 RPL29 RPL3 RPL30 RPL32 RPL34 RPL35 RPL35A RPL36 RPL37 RPL37A RPL39 RPL4 RPL5 RPL6 RPL7 RPL7A RPL8 RPL9 RPLP0 RPLP1 RPLP2 RPS12 RPS13 RPS14 RPS15A RPS16 RPS18 RPS19 RPS2 RPS23 RPS24 RPS25 RPS27 RPS27A RPS28 RPS3A RPS4X RPS5 RPS6 RPS7 RPS8 RPS9 RPSA SELL SMAP2 SPTSSB TAGLN2 TCF7 TMEM123 TNFRSF18 TPT1 TSPO XCL1 XCL2

Column: 41467_2025_59411_MOESM8_ESM.xlsx-6i_Bcells-Supplementary_Data_6i_Top_100_Differentially_Expressed_Genes_DEGs_in_each_B_cell_subcluster_n_5
Genes (99): ADAR AEBP1 BCL7A BST2 CCDC191 CD38 CD72 CD79B CD9 CDK6 CMPK2 DDX60 DDX60L DRAP1 DTX3L EIF2AK2 EPSTI1 FCRLA GTF2I H1-2 H3-3B HERC5 HERC6 HLA-A HLA-B HLA-DRB5 HNRNPA2B1 HNRNPA3 HRK IFI16 IFI44 IFI44L IFI6 IFIT1 IFIT3 IFITM2 IRF7 ISG15 ISG20 ITM2C JUP LAP3 LBR LY6E MME MS4A1 MSI2 MX1 MX2 MYO1C MZB1 NEIL1 NIBAN3 NMI OAS1 OAS2 PARP14 PARP9 PAX5 PCDH9 PHF11 PLAC8 PLCG2 PLD4 PLEKHA2 PLSCR1 PPM1K PPP1R14A PTMA PTPRC RNF213 RSAD2 SAMD9 SAMD9L SCAF11 SERBP1 SLFN5 SMCHD1 SON SOX4 SP110 SPIB STAT1 SUB1 SYK TAPT1 TCF4 TCL1A TMEM123 TRIM22 TRIM38 UBE2L6 UCP2 USP18 UTRN VPREB3 XAF1 YBX3 ZEB2

Column: 41467_2025_59411_MOESM8_ESM.xlsx-6i_Bcells-Unnamed_2
Genes (99): ADAM28 ARHGAP24 CD44 CD69 CD83 CTSH CXCR4 EEF1A1 EEF1B2 EIF1 FCER2 FCRL3 FTH1 FTL FXYD5 HLA-DRA HLA-DRB1 IL4R JUN JUNB JUND KLF2 MT-ATP6 MT-CO1 MT-CO2 MT-CO3 MT-CYB MT-ND1 MT-ND2 MT-ND3 MT-ND4 MT-ND5 NACA NFKBIA NOP53 PFDN5 PLPP5 RHOB RPL10 RPL10A RPL11 RPL12 RPL13 RPL13A RPL14 RPL15 RPL18 RPL18A RPL19 RPL21 RPL22 RPL23A RPL26 RPL29 RPL3 RPL30 RPL32 RPL34 RPL35 RPL35A RPL36 RPL37 RPL39 RPL5 RPL6 RPL7 RPL7A RPL8 RPL9 RPLP2 RPS13 RPS14 RPS15 RPS15A RPS16 RPS18 RPS19 RPS2 RPS20 RPS23 RPS25 RPS27 RPS27A RPS28 RPS3 RPS3A RPS4X RPS5 RPS6 RPS7 RPS8 RPS9 RPSA SELL SLC2A3 TENT5C TPT1 TSC22D3 UBA52

Column: 41467_2025_59411_MOESM8_ESM.xlsx-6i_Bcells-Unnamed_4
Genes (101): ADAR B2M BST2 BTG1 CCR7 CCSER1 CD48 CD69 CD79A CD83 CHMP5 CLEC2D CMPK2 COX5A DDX60 DDX60L DRAP1 DTX3L EAF2 EIF2AK2 EPSTI1 FAU GBP4 H1-4 HERC5 HERC6 HLA-A HLA-B HLA-C HLA-DQA1 HLA-DRB1 HLA-DRB5 HLA-E HLA-F HSH2D IFI16 IFI35 IFI44 IFI44L IFI6 IFIH1 IFIT1 IFIT2 IFIT3 IFITM1 IFITM2 IRF1 IRF7 IRF9 ISG15 ISG20 LAP3 LGALS9 LY6E MX1 MX2 MYL12A NMI NT5C3A OAS1 OAS2 OAS3 PARP14 PARP9 PHF11 PLAC8 PLSCR1 PPM1K PSMB9 PSME1 PSME2 RABGAP1L RAC2 RNF213 RPL28 RPL36 RPL36AL RPL41 RSAD2 SAMD9 SAMD9L SAT1 SELL SHFL SLFN5 SP100 SP110 STAT1 STAT2 STK17A TMEM123 TMSB4X TNFSF10 TRANK1 TRIM22 TYMP UBALD2 UBE2L6 USP18 XAF1 ZBP1

Column: 41467_2025_59411_MOESM8_ESM.xlsx-6i_Bcells-Unnamed_6
Genes (93): AAK1 ACTG1 ADAM23 AEBP1 AFF3 AHNAK ALOX5 AMN ATP2A3 ATP6V0B BACH2 BCL7A BMP3 CCDC191 CD24 CD38 CD79B CD9 CDK6 CHML CMTM7 CORO2B CSGALNACT1 CXXC5 CYB561A3 DNAJC10 EBF1 EEF1A1 FCRLA GNG3 H3-3A HCK HRK HSP90B1 IQGAP1 IQSEC1 ITM2C JUP KLK1 LBR LIMS2 MACROD2 MCTP2 MDM4 MME MS4A1 MSI2 MYADM MYO1C MZB1 NEIL1 NIBAN3 NXPH4 PAG1 PARP1 PCDH9 PEG10 PIP5K1B PLD4 PLEKHA2 PPP1R14A PPP1R14B PTMA PTPRJ RALGPS2 RPL23 RPL27 RPL4 RPL6 RPLP0 RPS11 RPS24 RRBP1 SGCE SLC25A3 SLC25A37 SOX4 SPIB STMN1 SUGCT SYK TAPT1 TCL1A TCL1B TNFRSF18 TOP2B TRIB2 TUBB6 UCP2 VPREB3 WASF1 YBX3 ZEB2

Column: 41467_2025_59411_MOESM8_ESM.xlsx-6i_Bcells-Unnamed_8
Genes (96): ACP5 ACTB ACTG1 ADD3 AHNAK AKAP13 ANXA2 ANXA4 APBB1IP ARHGAP24 ARL6IP5 ARPC1B ARPC2 ARPC5 ATP2B1 BANK1 CALM2 CAST CCDC50 CD1C CD27 CD44 CD82 CD99 CFLAR CIB1 CLIC1 COTL1 CPNE5 CRIP1 CTSH CTSZ DAAM1 DDX17 DUS2 EMB EVI2B FAM107B FCRL2 FLNA GABARAPL2 GAPDH GMFG GPR183 HINT1 HSPA8 IL10RA ITGB1 ITGB7 JCHAIN JPT1 LCP1 LDHB LSP1 MARCKS MRPL40 MS4A1 MT-CO1 MT-CO3 MT-ND4 MTDH OGT OSBPL10 PCSK7 PFN1 PGLS PLEK POU2F2 PPP1CA PRKCB PTP4A2 PTPN1 PTPRC PYCARD RAC2 RGS10 RIPOR2 S100A10 S100A4 S100A6 SEL1L3 SH3BGRL3 SP140 SYK TAGLN2 TKT TLN1 TLR10 TMEM154 TNFRSF13B TPM3 TTN VIM VOPP1 WEE1 ZDHHC21
